Gene lists read by software from the paper's tables and supplementary files (Rummagene). Names were converted to human gene symbols, whatever the organism studied; row order is not kept.

Genes (403): TSC22D3, GSPT2, PRICKLE3, GRPR, SMIM10, MAGEE1, NAA10, MPP1, PABIR2, MAP7D2, PIM2, RBMX, ZC4H2, FLNA, CHST7, AIFM1, PGRMC1, APEX2, WNK3, MTMR1, NUDT10, PDHA1, MAOA, ZNF81, LPAR4, PCDH19, USP51, REPS2, SLC38A5, ARMCX4, CXorf38, AMOT, HCFC1, ARSD, PNMA3, ZNF182, AKAP17A, WDR44, ACSL4, ALG13, RTL8C, C1GALT1C1, RPL39, TCEAL1, XIAP, SYAP1, SMC1A, PHF8, TAF1, LDOC1, UBE2A, HEPH, PAK3, APOOL, SLC25A5, RBM3, ARSL, HMGN5, ZMYM3, TCEAL3, TSPAN6, ZIC3, DNASE1L1, GPRASP2, MSL3, MID1IP1, SLC9A7, PRKX, CUL4B, PRAF2, NLGN4X, SLITRK4, TMSB15A, PCDH11X, TCEAL5, GPR50, RP2, EBP, SUV39H1, SLC10A3, TNMD, CCDC22, BCORL1, NAP1L3, IRS4, SLC35A2, CD99L2, EDA2R, ATG4A, CTPS2, STARD8, UXT, PABIR3, ANOS1, FHL1, APLN, ELK1, SLC16A2, MTCP1, CHM, TSPAN7, SYN1, PIN4, HAUS7, RPS4X, ZRSR2, PDZD11, ABCD1, RPL36A, ARHGEF9, PLP2, FMR1, NLGN3, SH3KBP1, CDK16, ARHGEF6, RAB40A, CLTRN, ZNF41, DYNLT3, MAGEH1, NDUFB11, UBL4A, HS6ST2, SCML2, TMEM187, TMEM185A, FUNDC1, AR, PNCK, TSR2, MSN, GTPBP6, EFNB1, DHRSX, MBTPS2, ZXDB, BRCC3, TCEAL9, PUDP, MMGT1, GYG2, FAM50A, SLC25A6, NUDT11, MAP7D3, MAGED2, HDAC8, ADGRG2, PLCXD1, PPP2R3B, LRCH2, NAP1L2, CCDC120, GPR143, SLC25A53, CCDC160, PIGA, CAPN6, TFE3, KDM5C, VCF2, SLC6A8, STK26, TBC1D8B, TRO, SH3BGRL, TCEAL2, HDX, PBDC1, RBM41, PDK3, ARMCX6, CD99, HDAC6, EOLA2, ASMTL, PORCN, THOC2, FANCB, RPS6KA6, CCNQ, AMMECR1, EOLA1, SLC7A3, ATRX, PRPS1, SEPTIN6, DKC1, SNX12, PRDX4, CLCN4, OGT, KLHL13, ZNF711, AP1S2, CSF2RA, EFHC2, ARMCX3, PRRG3, MOSPD2, POU3F4, ARHGAP4, CLCN5, SOX3, GRIA3, GPC3, SATL1, ZMAT1, RNF113A, NHS, HNRNPH2, YIPF6, GK, PTCHD1, COL4A5, FTSJ1, UPF3B, MXRA5, ZNF449, DDX3X, EMD, PQBP1, RAB9A, CENPI, TMEM47, SAT1, JADE3, UTP14A, LAGE3, BEX2, MCTS1, CHRDL1, ACOT9, DIAPH2, IL13RA1, RPGR, GEMIN8, BCOR, KLF8, PLXNA3, FGD1, STEEP1, RENBP, SRPX, RBBP7, TMEM164, ZFX, BGN, KCNE5, CSAG1, PHKA2, FAM3A, WDR13, PIR, SPIN4, GPRASP3, NHSL2, DOCK11, ARMCX2, PDZD4, TBC1D25, ZNF280C, TAB3, MAGEA12, INTS6L, ATP6AP1, GDI1, MID1, USP27X, ATP11C, OFD1, ITM2A, TIMM17B, SSR4, TREX2, KIF4A, RPL36A-HNRNPH2, FUNDC2, TSPYL2, KLHL4, USP9X, GDPD2, LAMP2, SOWAHD, RTL8B, NUP62CL, TCEAL4, RBM10, RTL5, WDR45, IKBKG, ZNF275, FGF13, NDUFA1, MORF4L2, IGBP1, HCCS, ARMCX5, PLP1, HUWE1, MED14, BEX4, SPRY3, CA5B, SMARCA1, USP11, G6PD, OCRL, RTL9, CNKSR2, HTATSF1, GPKOW, CASK, LAS1L, TCEAL8, PCSK1N, ARAF, STAG2, OTUD5, ATP6AP2, TAF9B, WWC3, AFF2, NKRF, ZNF185, PGK1, FOXP3, RGN, NRK, TCEANC, SHROOM2, MAGT1, FOXO4, IDS, MECP2, EDA, GABRQ, GLA, NONO, MAGEA4, TIMP1, PLS3, GRIPAP1, IL3RA, GPM6B, NALF2, PRPS2, ZNF75D, ABCB7, APOO, L1CAM, POLA1, EIF2S3, IGSF1, PHKA1, SLC9A6, UBA1, SLC25A43, TRMT2B, KCND1, KDM6A, COL4A6, MAGED1, IQSEC2, GPC4, ERCC6L, NSDHL, TIMM8A, IRAK1, PJA1, ZBED1, MED12, ELF4, RTL8A, DMD, UPRT, GPR173, RAP2C, PRRG1, MTM1, CDKL5, GNL3L, TMSB4X, TBL1X, AMER1, ARMCX1, PPP1R3F, VAMP7, MAP3K15, MORC4, SLC25A14, BRWD3, RLIM, NXT2, UBQLN2, ENOX2, RPL10, RPS6KA3, FAAH2, BCLAF3, TXLNG, PCYT1B
Column: 13059_2024_3286_MOESM2_ESM.xlsx-Table_S3-Unnamed_2; 13059_2024_3286_MOESM2_ESM.xlsx-Table_S4-Unnamed_2; 13059_2024_3286_MOESM2_ESM.xlsx-Table_S5-Unnamed_1

Paper: PMC11143737
